Source: Rummagene, which extracts columns of genes from supplementary tables. Genes are given as human symbols even where the study used another organism, and not in the table's order.

Genes (13): BCL2 CD101 CD27 CD4 CD44 CD69 CD8A CX3CR1 CXCR3 IL7R ITGAE LAMP1 SELL
Column: jitc-13-2-s002.pdf-0-Marker

Paper: PMC11865787
